Paper: PMC7709499
Gene lists read by software from the paper's tables and supplementary files (Rummagene). Names were converted to human gene symbols, whatever the organism studied; row order is not kept.

Column: 4029062.f4.doc-0-Variables
Caption: Table S2: the risk scores for variables in nomograms  Click here for additional data file
Genes (6): CCL25, CRIPTO3, GREM2, IFNL1, KIR2DL4, PTGDR2
